Paper: PMC8136014
Source: Rummagene, which extracts columns of genes from supplementary tables. Genes are given as human symbols even where the study used another organism, and not in the table's order.

Column: bbab169.nxml--Protein
Genes (26): AP2A2, AP2M1, ATP6AP1, CEP68, CHMP2A, CWC27, ERC1, GORASP1, IMPDH2, MARK1, MARK3, MYCBP2, NUP54, NUP58, NUP62, PDZD11, PMPCA, POLA2, PSMD8, RAB10, RAB8A, RIPK1, SUN2, UBAP2, VPS11, ZNF318

Column: bbab169.nxml--Protein_1
Genes (26): G3BP2, GOLGA2, GOLGA3, GOLGB1, MIB1, NUP88, NUP98, P4HA2, PKP2, PLEKHA5, PMPCB, POLA1, PPIL3, PTBP2, RAB1A, RAB2A, RAB5C, RAB7A, RAE1, SLU7, STOML2, TAPT1, THTPA, TRMT1, USP13, VPS39

Column: bbab169.nxml--Protein_2
Genes (26): AKAP9, AP3B1, ARF6, CDK5RAP2, CEP135, CEP250, G3BP1, GOLGA7, INTS4, MARK2, MIPOL1, NIN, NINL, NUP214, NUTF2, PCNT, PDE4DIP, PRIM1, PRIM2, PRKACA, PRKAR2A, PRKAR2B, RBM41, RNF41, SCCPDH, USP54
